Paper: PMC8049480
Source: Rummagene, which extracts columns of genes from supplementary tables. Genes are given as human symbols even where the study used another organism, and not in the table's order.

Column: pcbi.1008898.s017.docx-0-Gene
Caption: interaction score to yield a list of 12 proteins with evidence of p53 interaction (**S5 Table**)  Evaluation of potential p53 regulatory targets identified by the STRING database.(DOCX)  Click here for additional data file
Genes (12): HSPA1L, HSPA8, BAK1, PRKN, UBE2E1, HSPA1B, HSP90AB1, RAD23A, BAX, HSP90AA1, BCL2, HSP90B1

Column: pcbi.1008898.s014.xlsx-mutTP53-Gene; pcbi.1008898.s014.xlsx-CancerStatus-Gene; pcbi.1008898.s014.xlsx-TumorStage-Gene; pcbi.1008898.s014.xlsx-StageRegress-Gene
Caption: predict p53 mutation status based on PSP gene expression, and the resulting gene scores (**S2 Table**)  Consensus ML gene scores for p53 mutation, cancer status, and tumor stage.(XLSX)  Click here for additional data file
Genes (573): UBQLN1, DPM3, ERO1B, GGA1, SEC62, HSP90AB1, ABO, STX10, EVI5L, RAB23, EIF2AK4, ASAP2, DNAJB2, TBC1D10B, RAB31, SRP68, UBE2E2, STX6, ATF4, NAPB, RAB40B, ARHGAP24, KDELR1, WDR38, ARHGEF6, AP3D1, AP1G1, PRKN, SGSM3, ATF6B, MON1A, RAB11A, TRAPPC5, GPAA1, HSPA5, AGR2, ATF6, VAMP1, AGAP3, MCF2L, SEC63, GGA3, RAB36, BCAP31, SKP1, GBF1, CTBP1, COPZ1, PDIA5, RAB38, SNAP47, GALNT15, SNAP29, BAG2, DPM2, RPN1, RAB3A, TBC1D19, DPP6, AGAP1, KDELR2, ROCK1, GALNT10, HSPH1, DNAJC10, HSPA8, GOLGA4, UBE2E1, RAB26, SEC24B, TRAPPC6A, UGGT2, GALNT6, GALNTL6, RAB42, MGAT5, CKAP4, TBC1D4, RAB10, PIGB, PIK3CA, USO1, STX18, VAMP5, USP6NL, DAD1, MOGS, ALG8, GALNT13, PIGC, AP3B1, GOSR1, STX1A, EVI5, UBQLN4, GALNT9, DDIT3, CLTA, NDE1, MAN1B1, QTGAL, RAB3IL1, RAB17, PICK1, RAB9B, LARGE2, TRAPPC1, ACAP2, GANAB, TBC1D23, WFS1, KIF20A, ERP27, AP1M1, PDIA4, INPP5B, ANKFY1, UBE2J2, RER1, MYO5B, DERL3, ASAP3, RAB9A, RAB4A, TBC1D17, ARF4, GALNT14, RAB6A, ARAP3, DNAJC5G, PIGX, MGAT4B, RAB20, TMED10, UBQLN2, OSGIN2, PSD3, B4GALNT1, TRAPPC4, QSOX2, GLT8D2, MGAT2, RUFY1, GIT2, DNAJB1, POMT2, SRP72, UBQLNL, ACAP1, HSP90AA1, MAP3K5, KDELR3, PDILT, AP3S2, RAB5B, EXOC5, LMAN1, RASEF, SSR2, BAX, TBC1D12, VPS45, ARF1, PIGL, TMED5, SAR1B, COPB1, PIGA, AKAP10, AGR3, CALR, RAB8A, RAB18, STX16, SEC31B, SYVN1, UBQLN3, HAS1, TBC1D21, ATXN3L, EIF2AK2, YWHAQ, UBE2G1, MGAT3, FBXO6, TMED8, POMT1, RAB29, DPAGT1, RAB1A, RAB28, RAB3IP, HYOU1, RABGEF1, PSD4, RAB3C, NSFL1C, BCL2, LMAN2, AP3M1, ARFIP2, UBE2G2, PIK3C3, SEC23B, GARIN3, RAB8B, SRPRB, IFT27, RAB39A, DNAJA2, BET1, SSR4, SEC11C, RAB24, CYTH1, RAB43, PIGN, PDIA6, TRAPPC6B, HAS2, GALNTL5, GALNT2, HSPA2, CAPN2, FBXO2, DNAJC6, MAP2K7, ARF6, GALNT3, YOD1, RAB15, ALG9, DNMBP, RAB39B, UBXN6, TRAPPC3, TMED2, ALG12, PIGZ, SEC23A, RAB30, PSD2, NET1, UGCG, CYTH2, SEC16A, EXOC6, PIGS, VAMP7, RPN2, RAB12, EDEM1, HSP90B1, GALNT11, B4GALT3, TRAM1, GALNT18, VAMP2, SELENOS, NSF, PSD, DERL2, STX17, RAB40C, NPLOC4, AP3S1, GALNT8, SGSM1, RFT1, STT3B, ARHGEF2, GIT1, ALG2, UBE2D1, EXOC7, TMX3, TMX1, ERLEC1, LMAN1L, ARFGEF1, BAK1, ALG13, ALG6, STX8, RAB14, RAB11FIP2, TBC1D10A, CUL1, MICALL2, RAB41, ALG14, RAB11FIP5, COPA, AP3B2, EIF2AK1, GLT6D1, RAB13, PPIA, COPZ2, PIGQ, B4GALNT2, PIGK, GALNT12, KIF23, APPL1, NCKIPSD, TBC1D22B, JUN, STX3, TBC1D7, RAB1B, DNAJC5, OS9, DNAJB12, TBC1D24, HSPBP1, EIF2AK3, GMCL1, ARAP1, RABGAP1, TRAPPC2, GALNT1, TBC1D5, EDEM3, AP1B1, VAMP8, ARHGEF7, INPP5E, PIGT, AP3M2, DNAJB9, RAB11FIP4, EXOC1, SNAP23, SYTL2, LARGE1, YKT6, DNAJC3, DNAJA1, AP1S1, B4GALT1, TMX2, PIGF, HSPA6, GXYLT1, FBXO8, TRAPPC9, TBC1D9B, STX2, ARHGAP5, SRP19, UGGT1, GXYLT2, SEC61G, SEL1L, RBX1, TBC1D20, TBC1D8, EIF2S1, MGAT4C, RAB2A, SNAP25, EXOC2, TUSC3, SEC11A, COG6, ARF3, P4HB, UBXN2A, SRP54, ARAP2, RAB27B, SRP14, STUB1, CANX, CAPN1, NGLY1, GBGT1, HSPA4L, RAB27A, RRBP1, GALNT5, MAN1A1, MICAL1, BNIP1, RAB5C, RAB21, RAB6C, ERN1, SRPRA, TBC1D30, PDIA3, TBC1D2B, TBC1D13, TMX4, BET1L, RAB11FIP1, OCRL, ERO1A, WAS, COG4, RBSN, DNAJB11, TBC1D14, TBC1D9, IQSEC2, RAB44, COP1, DOLPP1, GLT8D1, PRKCSH, EEA1, DOCK5, SEC61A2, EXOC6B, NAPA, UBA1, RAB19, STX4, APPL2, PAK1, PIGU, SEC61A1, AMFR, VAMP3, UBE2J1, UBE4B, DOLK, TXNDC12, RAB35, SEC24D, CTSA, CLTB, PIGM, ARHGEF11, PLAA, TBC1D2, CYTH4, TOR1A, CYTH3, ALG10B, SEC16B, TBC1D22A, MAN1A2, RAB4B, RAB40A, PGAP1, STX5, UBA5, IQSEC1, ARFGEF2, ARFGAP2, HSPA1B, NAPG, RAB11FIP3, SAR1A, PDIA2, PLIN3, SSR3, AGAP2, RAB5A, GLT1D1, UFD1, GALNT7, BAG1, ARFGAP1, A3GALT2, RNF5, RABEP1, UBE2D2, HAS3, STX11, CRYAA, SRP9, SMCHD1, UBA7, EDEM2, SSR1, COPE, RAB25, RAB22A, UBE2D4, ARFGAP3, UBE2D3, REPIN1, DPM1, SEC13, PIGV, TBC1D10C, CLTC, HSPA1L, RAB3D, GPLD1, RAB32, SPCS3, USP6, RALBP1, ALG1L2, ASAP1, RAB33A, SEC24A, RAD23A, ERP29, SIL1, TMED7, GOSR2, ERP44, ACAP3, COPB2, SVIP, RAB33B, ARF5, TBC1D1, IQSEC3, ARHGAP1, RAB7A, PIGP, STX7, CRYAB, ALG11, ATXN3, SPCS2, ARFIP1, PIGH, ARHGEF1, DDOST, RABGAP1L, TXNDC5, RAB11B, TBC1D16, VAMP4, STX1B, OPTN, MAN2A2, HERPUD1, DERL1, AP1S2, ALG3, ALG5, DNAJC1, USE1, DNAJC5B, FUT8, MGAT1, PIGG, SEC31A, ARHGDIA, VTI1A, STX12, EXOC3, RAB37, RAB34, RNF185, VTI1B, UBE2E3, MICAL2, STX19, RAB6B, SPCS1, SEC61B, RAB2B, TBC1D15, RAD23B, SEC24C, GALNT16, PIGO, RAB3B, VCP, MAN1C1, ALG1, SURF4, GGA2, STT3A

Column: pcbi.1008898.s016.xlsx-mutTP53_log2FC-Gene; pcbi.1008898.s016.xlsx-mutTP53_pval-Gene; pcbi.1008898.s016.xlsx-mutTP53_DEscore-Gene; pcbi.1008898.s016.xlsx-CancerStatus_log2FC-Gene; pcbi.1008898.s016.xlsx-CancerStatus_pval-Gene; and 4 more
Caption: associated significance (p-value; adjusted for the false discovery rate (FDR)) for each PSP gene (**S4 Table**)  Differential expression log2 fold-changes, FDR-adjusted p-values, and gene scores for p53 mutation, cancer status, and tumor stage.(XLSX)  Click here for additional data file
Genes (574): COPZ2, HSPA1B, ARF4, DPM2, MAN1A1, GALNT8, AP3B2, RAB15, IQSEC1, RAB9B, EXOC6B, STX12, USP6NL, PLAA, GALNTL6, RAB33B, UBQLN4, TBC1D10C, TBC1D14, ARHGAP24, FBXO2, CALR, UBE2G1, GMCL1, UBXN2A, USO1, ARHGEF11, EIF2S1, AGAP3, RAB4B, ARFGAP1, COPB1, GIT1, TMED7, GALNT10, RAB42, TRAPPC9, RAB7A, SEC13, COPZ1, NAPB, MGAT4C, HSPA5, HSP90B1, RNF185, OSGIN2, DNAJA2, DERL1, ALG2, RAB2B, RAB3IP, UBE2E1, ARF3, EVI5L, TUSC3, IQSEC3, DPM3, HSPA2, ERO1A, LMAN1L, EXOC2, SEC16A, ERP44, RER1, MCF2L, COG4, AGAP2, STX6, DOLPP1, SEC11A, RAB3B, TRAPPC6B, STX11, HSPBP1, OCRL, PDIA6, RAB26, GLT6D1, RAB6B, YKT6, FBXO8, AP1B1, PIGX, GGA3, UGGT2, RAB28, EDEM1, LARGE1, STX10, ASAP2, PDIA5, RAB8B, YOD1, GALNTL5, SAR1B, RAB11FIP1, GLT8D2, RAB40A, FUT8, APPL1, ARFGEF2, UBE2D1, CRYAB, SRP54, LMAN2, QSOX2, NGLY1, HSPA8, PIGB, RAB17, ROCK1, STX19, EIF2AK1, ARHGEF1, VAMP7, KDELR3, RAB29, GOSR1, SGSM3, ALG10B, UBE2D3, RAB14, SVIP, TXNDC5, AP1M1, ERN1, ALG1L2, SEC63, TBC1D30, PIGM, B4GALNT1, PIGG, GALNT1, TBC1D2, UBA7, STX1B, PIGN, COG6, VAMP4, AMFR, VTI1B, ALG8, UBQLN2, GALNT13, SNAP47, ATF4, SEC62, RAB31, TBC1D2B, EXOC3, ARHGDIA, ARAP2, REPIN1, SIL1, SEC31B, GALNT6, ANKFY1, WDR38, ARF6, MAN1B1, COPA, UBQLNL, TBC1D19, NSF, STT3A, HSPA6, GALNT14, SNAP29, QTGAL, BET1L, PLIN3, RAB36, PRKN, UBA5, RAB4A, SRP9, HSPH1, COPE, UBA1, RAB1A, HAS2, SPCS2, TBC1D22B, SGSM1, CLTA, POMT2, SEC61A2, ALG6, PGAP1, KIF23, BNIP1, VPS45, ARFGAP2, NAPG, RAB10, DDOST, NDE1, CTSA, CLTB, RABGEF1, UBE2E2, SEC24B, DOCK5, AGAP1, SEC23A, RAB3D, SEC24C, STX8, DPP6, SYTL2, CYTH1, STX7, STX3, SSR1, RAB5A, MAN2A2, STX5, ALG14, RAB5C, CLTC, GALNT9, CYTH4, CUL1, DNMBP, ACAP1, DNAJC1, GXYLT2, PDIA3, CANX, EXOC7, ALG5, INPP5E, HYOU1, HSP90AB1, DNAJC3, RAB11FIP5, RAB41, MICALL2, RFT1, TBC1D7, UBE2D4, GOLGA4, RAB6C, TMX3, TOR1A, UBE2G2, RAB33A, PRKCSH, MAP3K5, RBSN, STX2, SELENOS, SEC61A1, RNF5, ASAP1, TBC1D10B, PDIA2, NCKIPSD, TRAPPC1, MYO5B, UBE2J2, VAMP2, ARFIP1, RAB25, RAB11FIP2, SURF4, BCL2, TMED2, PIGL, MAP2K7, CAPN2, ALG9, PIGQ, SRP68, CYTH3, COP1, RAB39A, VTI1A, PIGZ, TRAPPC5, B4GALNT2, RAB11FIP4, B4GALT3, STX1A, AP1G1, DDIT3, PSD2, EDEM3, RBX1, GALNT7, PIGO, PIGH, UBE2E3, ACAP2, RAB39B, RAD23A, DNAJB2, IFT27, SSR3, MGAT2, AP3M2, ARFIP2, AP3B1, DNAJB9, BAK1, STX4, BAG1, B4GALT1, MOGS, TRAPPC4, GALNT11, EEA1, GXYLT1, EXOC5, GANAB, PSD3, TBC1D4, ARHGEF7, MAN1C1, DNAJB11, UFD1, BAG2, TBC1D16, OS9, FBXO6, RAB19, RAB23, MARCHF6, AP3M1, RAB40C, SEC24A, TMX1, NSFL1C, DOLK, TRAPPC3, PIK3C3, ATXN3, RAB27A, ALG1, RAB40B, TMED10, SNAP25, UBE4B, RAB12, RAB24, SEC16B, RAB30, ATF6B, TBC1D5, TBC1D23, PDIA4, VAMP1, SSR2, MICAL1, PIGA, RAB5B, AGR3, RAB6A, AP3S1, ARHGAP5, MAN1A2, TRAM1, PIGK, EIF2AK4, RAB20, DNAJC5G, USE1, ERLEC1, SNAP23, RABGAP1, TMX4, IQSEC2, RAB18, MICAL2, RAB43, NET1, TBC1D21, ARFGEF1, CYTH2, ATF6, COPB2, DNAJC5B, SEC31A, SRP14, RUFY1, POMT1, TRAPPC6A, UGCG, RAB11A, SRP72, GGA2, NPLOC4, HSP90AA1, UBQLN1, GALNT5, EXOC1, GBF1, GALNT12, ABO, GIT2, RAB9A, STT3B, STX18, DERL3, PAK1, GGA1, STX17, KDELR1, RAB3A, MON1A, STUB1, ACAP3, ARF1, YWHAQ, TBC1D9B, GALNT18, PIGT, ARHGEF6, GOSR2, GPAA1, AP1S1, GPLD1, TBC1D20, RAB37, RAB27B, GLT1D1, RAB1B, LMAN1, TMED5, P4HB, ERP29, SPCS1, HAS3, VAMP5, PSD4, CKAP4, PIGV, ALG13, TBC1D17, OPTN, DNAJC10, EVI5, DPM1, SRPRA, SRP19, INPP5B, ARHGEF2, RAB38, PIGF, ERP27, UBE2J1, RAB21, HAS1, ERO1B, ARHGAP1, HSPA1L, RALBP1, TXNDC12, TBC1D1, RAD23B, GARIN3, ALG3, JUN, SEC23B, SPCS3, RAB2A, PDILT, ATXN3L, RAB3IL1, EDEM2, SEC11C, TBC1D15, RPN1, RAB34, SAR1A, SEC61B, SKP1, PIGU, PPIA, WFS1, KDELR2, RAB8A, VCP, UBXN6, RAB22A, ALG11, DPAGT1, RAB44, VAMP8, ARFGAP3, TMX2, TBC1D13, TBC1D9, A3GALT2, TRAPPC2, WAS, PSD, CRYAA, AP3D1, STX16, DERL2, MGAT1, RRBP1, UGGT1, GALNT15, AKAP10, TBC1D22A, CTBP1, SEC61G, EIF2AK2, EXOC6, TBC1D12, RABGAP1L, APPL2, GBGT1, VAMP3, MGAT3, PICK1, UBQLN3, UBE2D2, ARF5, DNAJC5, ARAP1, TBC1D10A, RAB3C, TBC1D8, AGR2, PIGS, AP1S2, RPN2, DNAJB1, SMCHD1, PIGP, GALNT16, HERPUD1, LARGE2, DNAJC6, GLT8D1, ALG12, DNAJA1, EIF2AK3, RAB32, RAB35, PIGC, PIK3CA, TBC1D24, RAB13, RASEF, BET1, NAPA, ARAP3, RABEP1, SSR4, RAB11B, SRPRB, GALNT3, CAPN1, AP3S2, MGAT4B, MGAT5, SEC24D, SYVN1, HSPA4L, ASAP3, DNAJB12, BCAP31, RAB11FIP3, GALNT2, SEL1L, DAD1, USP6, BAX, KIF20A, TMED8
